Paper: PMC11968906
Gene lists read by software from the paper's tables and supplementary files (Rummagene). Names were converted to human gene symbols, whatever the organism studied; row order is not kept.

Column: 41598_2025_95247_MOESM2_ESM.docx-2-Supplementary_Table_3_Top_100_genes_with_similar_expression_pattern_to_P2RX4_gene_from_all_tumor_types_of_TCGA_datasets_by_GEPIA2
Genes (95): PHOSPHO2 PRSS8 ARSD VRK3 RBM47 TMEM62 MYO6 CLN3 CERS2 NEU1 RNF135 GHDC CCDC125 LRBA FAM120AOS TMEM268 RETREG3 SLC30A5 CREB3L4 MYO5C MLEC TM9SF1 RASEF QNG1 RUNDC1 TCTN2 ZBTB42 SLC39A1 MTHFS HHAT BET1L TMBIM4 BBOF1 RNF103 TMEM214 C5orf15 HS1BP3 ADCY6 TMED2 SUOX MAGED2 TGOLN2 SPR PTPN18 SLC35F5 ATF7 SPOPL KIAA0319L MIGA1 STK16 SMIM14 TMEM59 ARFIP2 ALG1 TMBIM6 ERGIC1 FOXA1 ZNF552 CD46 SLC39A9 PPCS ERLEC1 AFTPH TTC39A MLPH TXNDC11 ASAH1 CANT1 SPATA20 PPM1A TRIM3 STT3A TRIM34 SLC2A10 CYB561D2 SUMF1 RAB19 TCEA3 TSPAN13 PDXDC1 VPS37C COPZ1 ACOT4 GOLPH3L PRRC1 TOM1L1 ERBB3 RUSF1 PRR13 YIPF1 XBP1 ELAPOR1 ARL1 MANBA C11orf52

Column: 41598_2025_95247_MOESM2_ESM.docx-3-Supplementary_Table_4_48_proteins_interacting_with_P2RX4_by_BioGRID
Genes (44): DNAJC19 EIF2B4 FDFT1 B3GALT5 SAAL1 THEM6 SPPL2B LRRC8E ORC4 B4GAT1 FAM20B PIGH EIF2B1 GLT8D1 KCNJ8 ARMCX3 EIF2B3 PLD6 COQ8B EIF2B5 TNPO3 EMC1 EMC7 KRTAP5-9 HS2ST1 CDH5 OPRL1 WNT4 LRP10 MKRN2 CSGALNACT2 SLC20A1 MCM2 GALNT14 SPTLC2 EIF2B2 FGFR1 ERGIC1 KRTAP12-3 KRTAP1-1 DNAAF6 PGAP4 NBPF19 GALNT1
